Paper: PMC5558948
Source: Rummagene, which extracts columns of genes from supplementary tables. Genes are given as human symbols even where the study used another organism, and not in the table's order.

Column: pone.0183118.s003.xls-ALL_DEGs_between_SOL_and_EDL-GeneSymbol
Caption: 654 genes were upregulated and 570 genes were downregulated when comparing SOL to EDL (**S2 Table**)  Detailed information on DEGs between SOL and EDL in Qingyuang partridge chickens.(XLS)  Click here for additional data file
Genes (1082): GUCA1A, TWF1, SYNGR1, MYOZ2, GALNTL6, LRRC3B, ZIC4, CAMKK1, WDR1, ARF5, RND2, NUDT1, ADORA3, CBFA2T2, CFI, GABRD, PPP1R12A, OSGEPL1, GPER1, GRK7, CARD10, STEAP3, DECR1, HSPB7, HMGCLL1, EFHC1, FASN, PROSER1, MMRN1, GPR146, MNT, VWC2, CP, CRYBG3, SDC3, RPIA, SLC12A5, PLN, PDPR, RAP2A, CCDC134, SLA, SMPX, ROR2, SETD7, DNAH3, CCDC47, RETSAT, JPH3, TPI1, FANCI, PAPSS2, CLDN5, IMPG2, GASK1A, MYL12A, CALHM1, ADAD1, DIPK1A, GREM1, MUSK, TMEM169, TUBB3, PHKG1, ERLIN1, AGRP, KDM3A, PRLH, PLXNA4, CDA, ZNF302, P2RX7, CAPN3, AIDA, ACADL, EDN2, DYNLT2, MYO16, TRAF5, VPS37C, FERD3L, TMEM132E, ETV5, ANO8, PGM2L1, KCNJ5, NEXMIF, IQUB, PIGL, GLRX5, FGF14, CLDN20, MYOT, LRRC8C, GNRHR, CNN1, PPP2R2C, TPRKB, PRKAG3, MPPED1, CLTC, ZBTB10, HADHA, MYOM2, BCAT1, HOXD11, ACSL1, GPC4, CELF2, NKAIN4, SLBP, MYH7, CTNNA2, EGFL7, UBE2E2, NFASC, ETS2, MMP11, KMT5A, WDTC1, IRF6, CCR2, GPM6A, PHYH, PLEKHB1, BHMT, FNDC3B, TACC1, APCDD1, GRM4, LPL, MTUS2, PARP4, SLC6A9, WIPF1, WNT9A, DPYSL3, MCTP1, CNGA1, KCNC1, SEMA3F, SYNJ2, BCAR3, CLRN1, CHKA, CNTFR, PRKCI, SULT1B1, SANBR, SUSD2, N4BP3, KCNT2, HADHB, DDRGK1, RP2, SLC2A1, SPRYD7, SDC1, BCO1, AGPAT5, KIF3C, GM2A, ALDH1A1, CMTM7, UACA, SLC25A33, FNIP1, ZC3H12C, PTCHD1, PACRGL, APOLD1, ETFA, ARID3B, MAP7, PAPSS1, LARS2, RGS9BP, FBF1, PLA2G6, STXBP1, CALM1, CXADR, COL3A1, NAV3, CACNA1D, SFRP1, KLF3, KLHDC4, FRY, CEP44, PCP4, DCUN1D5, LGI2, CCL4, PFN2, NTMT2, MCM10, TEX2, CDH12, FGF16, PPP1R1B, PITX2, PGR, TMEM108, PTPN5, STBD1, PGM1, JAK3, MTHFD2, MOGAT1, ACO1, MT-ND5, GAPDH, GDPD1, SLC22A3, GFAP, CEP128, SIAH1, CDK2AP1, PHKA2, CPM, MAFA, IGSF3, MDH1, RAD9A, ZAR1, TNNT3, MTNR1B, RGS3, CAMK1D, ABCF3, HMOX2, COL23A1, SYNGR3, CIZ1, CCDC73, EZR, FNDC5, BBOX1, SEMA4B, STEAP1, BEND3, MOCS1, CTIF, ATP1B1, USP54, MT-ND2, XPR1, LFNG, PIK3R1, TMEM117, CIRBP, NNT, BDH1, RPL3, ASB18, DIPK1B, JPH1, TSPAN1, METTL21C, ITFG1, BIK, FAM131A, GTF3C6, EAF2, CAPZA2, CHORDC1, CPT2, CRHR1, RGS20, KCNK10, MYH7B, ASB4, THSD4, TMEM207, SPARCL1, CAMKK2, ACTRT2, ATP8A1, PHKB, AK5, KCNA5, SH3BP5, NRXN3, SEC31B, SNX10, MPP2, SLC2A12, COL2A1, SRD5A2, CSRP3, RTN4, ACAT1, SLC12A9, CCDC124, SLC5A10, PLA2G4A, ZNF106, PRKACB, POLA1, CCDC6, EGR1, SLC37A2, FREM2, RASSF6, EXD2, SIPA1L2, TMEM88, MT-ND4, RGS16, CAMK2A, SLC41A3, COLQ, PLLP, CCL17, SOX6, HTR2C, ELOVL1, PMM2, COL4A4, PPP3CA, PALM2AKAP2, ARMC3, CDH2, RYR1, PCSK9, ANLN, RSPO1, CYP26A1, DENND5B, SLC25A29, AFF3, ARL4A, TTC7A, LAMA3, SPAM1, XPA, CCR7, NSMF, ID1, PDZRN3, GPLD1, HPGDS, CDH8, SOX10, MYORG, OSTN, KDELR3, BEND5, LRP11, BCHE, MYL3, CDH19, NETO2, C1QTNF12, MYH9, SLC35B2, STK32A, ANKH, L3MBTL4, SLC13A4, MDM4, AMFR, SLC25A25, LMCD1, FOXD3, ALYREF, NAP1L1, VAV2, TOX, P3H2, PHTF2, CSTF2, ZC3H15, ATP2A1, CRYM, NECTIN3, MYBPH, FABP6, KCNS1, ENTPD2, FLOT2, VAV3, AMPD1, CLSTN2, DPH5, WTIP, TBKBP1, TPPP2, ABCA3, SIX6, CTTN, KRTAP10-4, YPEL2, NR5A2, PVALB, PDK1, SMARCE1, ATP6V0E2, SCRN1, PPARGC1A, DKK3, MSC, SATB1, FAM20A, ATP6V0D2, STK32B, DKK2, STAM, PRRX1, PKHD1, LANCL3, HSD3B2, MMEL1, NGB, MEGF10, CKMT1A, TRIM2, PGAM1, TECRL, ABCA5, DNAJA4, MYL4, MYBPC1, NPTX2, SH3BGR, LIMD1, TMCC3, TMOD1, SELENOS, NPAS2, MYOCD, DNER, PKM, INHBA, MYOZ3, CNOT9, FOXA2, COL8A1, MT-CO1, PLD4, SNX30, ZNF536, ARL11, PDLIM5, TECPR1, CHRNG, TMEM38A, TTC9, HSF2BP, IL10RA, ROR1, PTN, RAPGEF2, DAPK1, MGLL, COL1A1, POPDC2, ADSL, TNRC6A, NECAP2, UBE2Q2, SOBP, LDHB, SNX17, PPM1J, TNNI1, AGL, KLHL34, CTTNBP2, RASAL1, ARHGEF4, BPNT2, METTL18, ASB5, STK17A, CENPO, ZNF385D, ASB13, RGS7, CHGA, GK, SLC2A3, MGAT4B, OSBP2, PRDM11, EYA4, CCDC3, NT5C2, TOX3, MEPE, HS3ST5, LINGO1, IGSF21, SLC7A5, ANK3, VAMP1, ARSJ, DCTN5, TMPO, XPO4, TM6SF1, RBBP8, SNX22, CAPN1, HSPA13, TNFRSF13B, SREBF1, FAM169A, IKBIP, TAPT1, TYR, MYH10, ASPA, TRH, TUSC3, SYNDIG1, SHISAL2A, RFX7, ARHGEF17, EXOC3L4, MAP3K4, GET1, MLNR, WWP1, ATP2A2, RPS27L, SHISAL1, OIT3, RCAN1, SH3BP1, PARD3, GPD2, MYO1D, BTG1, SH3PXD2B, GABRA2, PGM5, ACSM4, BTF3L4, CEL, KCNF1, RMDN3, KANK1, PPEF1, ABCC8, MB, ELFN2, CLCNKB, TCF15, NPHP4, TADA3, SEC14L5, FGF6, SREK1, TMEM141, FBXL2, B3GNT7, GPT2, POC1B, ADGRG1, PHOX2B, GLS, SCD5, NIPSNAP3A, CCDC85C, CRKL, KIF26A, PALD1, MYL1, KIF5C, PPDPF, DPEP1, AP4M1, SOX18, MCF2L, PDE10A, DMBX1, RPS6KA1, SS18L1, APCDD1L, ERGIC2, RADIL, ENO3, SMPD3, PIP4K2A, IHH, GKAP1, KCNMB2, CHST9, PLPP7, ENPP3, ZMAT5, BTBD1, SRBD1, SAG, MYL10, CMTM8, SLC5A3, MYL2, KLHDC8B, ST6GALNAC4, ITGBL1, MASP2, TBCEL, PLAAT1, FAM168A, DCUN1D4, BCL11A, HK2, WFS1, ITGB5, GLRX, NPY2R, TAGAP, FGF12, PROX1, BMP3, STX1B, FSCN2, LITAF, SCN3B, TPPP, NLGN4X, PRSS3, RNLS, SHF, FGFR4, PEMT, PRDM12, FABP3, SAMD9L, E2F7, VEGFA, OTUD3, CFL2, SIK1, MYO5A, FZD10, HSPA12A, MYBPC2, ME1, GIMD1, CTRL, LGALS13, FURIN, SLC25A47, COL4A5, SLC35F3, WNT5B, HUNK, ADCY5, UQCRC1, SF3A2, FGF13, VILL, CAMK4, SLC7A2, AFAP1, MAF, TRMT11, SPOCK3, CACNG1, SYNE1, RGS5, TMEM121, PODXL, IFT81, PALMD, PGK1, SMYD1, LMOD2, VSNL1, ANGPTL1, ACOT11, TNFRSF8, CILP, ANOS1, SLC47A1, PPFIA4, AMN1, ID4, LRCH1, FBP1, FCN2, SLC16A7, SPIRE1, PANK1, GRAMD2B, ARHGAP28, PRPS1, ANK1, CORO1C, SARAF, CTPS1, FANCG, ERGIC1, EPS8L2, PKIA, FAAH, SLC8A3, PPP2R5A, RGS8, KLF8, CA3, PPP3R1, DSCAM, GABRR1, B3GALT1, OR52R1, TNNI2, CYP27A1, REEP1, PPP2R3B, KATNA1, ECI1, CANX, NDE1, FGF2, CYP27C1, THBS2, HEPACAM, SH3KBP1, ENPP6, ST8SIA2, NFS1, PTGS2, PRDX1, PCBP3, GRHPR, LEPR, GPD1L, BPGM, ZDHHC12, ACHE, SEMA6A, RNF170, DNAJC1, SPTBN1, COX6A1, TMOD4, SCN1A, ACOT13, PLS1, ZFAND3, CYP1B1, CHRNA1, MBOAT2, TBX18, SSH2, GDAP1, PICK1, KLF10, CRISPLD2, BCAS1, HACD2, RGS12, DEPDC7, ATP2B4, MBNL2, MED16, COL9A2, CMAS, USP46, PALLD, CDC37L1, UBTD1, PPP1R3D, COL25A1, VAPB, COCH, IRS2, CHGB, HSF4, STX3, ADGRV1, FUBP3, ZDHHC20, ANKRD44, HIPK2, GPSM1, WT1, CCM2, TMEM62, TWIST2, KCNQ1, PRSS35, EPHA1, GMEB2, SMTNL2, KATNB1, KIAA1958, DBN1, CYB5R2, GABPB1, GPR39, SMYD2, PPL, MARCO, DYNLT2B, CRHR2, RAB3IL1, PFKM, ALAS1, MPL, DBX2, CERS1, HMGXB3, SNRPB2, ZNF385B, PACRG, RGR, JPH2, ATP1A2, F9, MIPEP, ADRA1D, SFN, TMPRSS9, GAMT, CBLN4, LGALSL, METTL6, PPP1R1C, STYK1, MUC2, OLFM1, HOXB9, KLHL25, ADAM22, ITFG2, HSF2, POM121, SLC20A2, ONECUT3, ATP8B3, NFATC2, IVD, B3GNT5, TERT, CCDC17, COL9A3, STAG3, EPN2, CUL2, RAMP1, GCH1, FGF23, HMOX1, MALT1, ACSS2, AMPD3, SLC47A2, DDX17, SIX2, LARGE2, ZFHX3, LIG1, TMEM33, LRRC31, LDHA, KCNIP1, MSL1, ASCL4, SLC25A22, SEPSECS, NR4A2, MTCL1, SEMA3A, SLC2A2, GALNT11, LBH, ALKBH4, FGF7, PTGFR, TMED8, RASSF2, ARHGAP45, SPON2, CHRDL2, SIK2, SERPINA9, RSPO3, KPNA2, SUSD4, POLR1A, MESP2, SLC15A4, MYH15, GATA6, COQ8A, CYP21A2, INSIG1, FNIP2, PPARGC1B, SYT14, GAL3ST2, LY6E, HOXB2, LRRC55, FBP2, P4HA3, CD38, FAT3, SLC9A9, ARHGAP20, SRGAP1, TOMM6, EEF2K, SMTN, GPR160, COQ6, FAM167A, PDHA1, SNTB1, ID3, SCG2, NDUFA10, UTS2R, HPS3, TSPAN7, ORC6, MKRN3, SS18L2, PCDH18, CELF4, KLHL29, SEZ6L, TENT5C, MYO1E, DDT, PKP1, PNPLA2, TK1, OTOR, SLC41A1, GSTT1, CELF1, TTC39A, RARRES2, ADI1, CAMK1, TTLL4, SLC16A8, NXPE3, SLC38A4, POLL, LAT2, IRF8, MYOZ1, AUH, ORC3, KLHL30, MROH2B, RPRML, CUX2, MAST3, TBX19, NEBL, DHRS11, TNNT2, KRT7, PC, ARHGAP18, RNF150, PDK4, PRKAB1, SLC22A16, COPS7B, NKX2-1, GATM, CCND1, SAMD15, MMP9, ITGB1BP2, MYL11, RFK, CYP17A1, DOK1, ALDOA, C4BPA, RIBC2, FIGNL1, ETFDH, AQP9, PPP1R7, AP1S3, PPARA, ANKRD1, COQ5, GK5, INPP5F, LAD1, FBXO9, PYGO1, MAST2, FHL2, CCR8, RALGAPA1, ACAD11, ANKRD2, ANXA7, MAP3K14, ENAH, SMOC1, GFOD2, TMEM255B, CIP2A, PLA2G4F, SACS, CMTM4, GAA, CYP2D6, MCM3, PON2, TOM1, OPRM1, NEUROD6, ADORA1, NEFL, PPP2CA, HEPACAM2, PHKA1, DGCR2, TMEM26, BLVRA, RNF41, HECW2, KDR, HAPLN2, RARB, SPECC1, CD36, CKM, LRP4, VIM, SLC40A1, IL17RD, SIDT2, AK1, LGALS12, USF2, MPC2, EFR3B, NDFIP2, TNNC1, TPM1, DLK2, RUNX2, UNC5C, RTN4RL2, HS6ST2, SNAP25, MYOM3, ABHD2, EVA1A, PERP, RANBP3L, ATL2, CCDC141, TNFSF15, KCND2, GRAMD1B, ADGRA2, CA5B, OPN1LW, ADGRB3, EXTL2, MVD, NUMB, TATDN1, ILKAP, TPP2, ABHD6, TRIM71, SULF1, CCN2, ABLIM1, HOXA1, MPC1, DUSP6, DRC7

Column: pone.0183118.s003.xls-up-GeneSymbol
Genes (574): SDC3, POLA1, COL2A1, BCO1, BCAR3, BTBD1, CNGA1, ADORA3, ALAS1, VAV2, MGLL, JAK3, TMCC3, NAP1L1, SYNGR3, RGS20, EGR1, STX3, KIF5C, LIMD1, ACHE, COCH, KCNK10, SEMA4B, FUBP3, CYB5R2, B3GNT5, FHL2, KRT7, COLQ, TNNT2, EZR, UACA, KCNIP1, MBOAT2, KCNF1, OPRM1, HTR2C, FURIN, APCDD1L, TK1, MCTP1, COL4A5, LARS2, CENPO, ECI1, TMEM207, ID3, NFS1, MYBPC1, PKP1, NEXMIF, STEAP3, DNAJA4, ZDHHC20, MUC2, PPP1R1C, NEBL, RTN4, SMPD3, SLC25A29, SEMA3F, AUH, NIPSNAP3A, ZDHHC12, LRRC8C, KRTAP10-4, PNPLA2, LRRC3B, DPYSL3, MCM3, PPDPF, CORO1C, LRRC55, NDUFA10, TNRC6A, KIAA1958, CYP26A1, ADRA1D, CYP2D6, ACOT13, FNDC3B, ASCL4, CANX, RCAN1, GPT2, ARHGEF17, MLNR, RPRML, GALNTL6, FNIP1, PPARA, ANKH, CSTF2, WFS1, ACSS2, ADGRG1, CAMK2A, SLC2A2, RPS6KA1, FNIP2, MT-ND5, IQUB, PTPN5, KCNJ5, CNN1, PLEKHB1, GLRX5, CDH19, P2RX7, GNRHR, ACADL, MYL12A, SMYD1, IGSF3, SIPA1L2, COL23A1, CHRNG, CYP27C1, NR4A2, ALDH1A1, DEPDC7, PLLP, CELF4, GRAMD2B, UBTD1, MMP11, SYNDIG1, B3GALT1, PROSER1, PGM5, TEX2, MYL10, NPTX2, CTNNA2, IMPG2, INHBA, HPS3, BIK, PRDX1, RNLS, ZBTB10, STK17A, FAM167A, BCL11A, PITX2, HSPA13, DAPK1, LMCD1, PLA2G4F, PALM2AKAP2, MPP2, EXOC3L4, SAMD9L, STK32A, PLD4, PRSS3, ZNF385B, GPLD1, PDHA1, RGS3, CHKA, SCD5, UQCRC1, SSH2, ARHGEF4, SF3A2, SOX10, PMM2, ARHGAP45, PPFIA4, FCN2, TNNI1, KCND2, MYO5A, MKRN3, NXPE3, TACC1, ADGRV1, CCR7, MESP2, GALNT11, CILP, TERT, PCSK9, RND2, SREK1, MPC2, DBN1, ADCY5, ID4, RASSF6, ANOS1, SYNE1, RAP2A, CEP128, DDT, PPP2R2C, FIGNL1, TMOD1, SEZ6L, FANCI, CCR8, ADAD1, TOX, HUNK, ANKRD44, MYO16, CMTM8, ADORA1, SLC12A5, ACAD11, NR5A2, MGAT4B, ASB5, KANK1, MMP9, ELOVL1, ABCC8, ENAH, PPP2R5A, FGF12, BTG1, ETFDH, RALGAPA1, CHRNA1, GSTT1, TOX3, CPT2, RANBP3L, TMEM121, ZNF106, CCDC85C, CLDN5, CFI, LDHB, HACD2, SLC2A1, DENND5B, TMEM108, CDH2, KLHL34, ANXA7, SOX18, CCND1, VAMP1, PPP1R12A, MAST2, GRAMD1B, LEPR, PCDH18, FNDC5, IRS2, AQP9, LIG1, SLC5A3, AGRP, PPARGC1B, CDH12, PODXL, NFASC, SLC25A47, XPO4, ORC6, WTIP, SEMA6A, GLRX, SEPSECS, MB, BLVRA, DRC7, CRYBG3, INPP5F, NKAIN4, PRKCI, F9, LRP11, SNX22, GK5, SLC25A22, SH3BP1, HEPACAM, CA3, DECR1, GATA6, HSPA12A, TWF1, RGS8, DLK2, ETV5, SIK2, PCBP3, PANK1, LGI2, PDK4, CFL2, LFNG, RETSAT, HMGCLL1, RGS5, ACOT11, CHORDC1, ANGPTL1, MMEL1, SPTBN1, GABRR1, SLA, MYOZ2, TSPAN1, COL9A3, ARSJ, RGS12, THSD4, FREM2, MYH15, VAPB, PERP, CA5B, PDK1, FAM131A, SLC40A1, AFAP1, DUSP6, KDR, SUSD4, ASB18, EFR3B, RARB, KATNB1, PCP4, MUSK, RBBP8, TNFSF15, HADHB, COQ6, HSF2, LY6E, MYH10, SMYD2, AMPD3, CCL17, RADIL, PLS1, SPAM1, COX6A1, ANK3, CMTM7, CLCNKB, AK5, CAMK4, ALYREF, GK, ANLN, IL10RA, VEGFA, ZAR1, MMRN1, KCNT2, HECW2, HMOX2, BBOX1, VAV3, RPL3, HMOX1, GPER1, MTNR1B, KLF8, CAMK1D, PROX1, RIBC2, MYOM3, POLR1A, PAPSS2, BDH1, CTTNBP2, DYNLT2B, LRP4, SLBP, PTGS2, YPEL2, ADGRB3, CCDC73, RGS16, SYT14, MPC1, ACSL1, NRXN3, SLC25A33, FAM169A, MEPE, EPS8L2, SCRN1, MYH7, CCL4, SPECC1, NSMF, FANCG, PLAAT1, USP54, TM6SF1, PPEF1, C4BPA, MT-CO1, RASSF2, OIT3, MROH2B, SMTN, RP2, DHRS11, SPARCL1, POM121, CSRP3, PLA2G6, CHGB, TCF15, RSPO1, SNTB1, OR52R1, SHISAL2A, CIP2A, PRLH, ZNF536, IRF6, IRF8, USP46, ACAT1, RTN4RL2, SLC16A7, SLC22A3, NNT, TNNC1, TPPP, LPL, CYP1B1, PARP4, SEC31B, KCNC1, ZFHX3, PPP2CA, BMP3, ABLIM1, PALMD, PIP4K2A, ANKRD2, EFHC1, ARL4A, SMPX, WT1, FABP3, MYL2, PHYH, EXD2, NDE1, MT-ND4, PTN, ABHD6, IVD, MIPEP, LAD1, AP4M1, NPAS2, CRKL, BCAS1, DBX2, WDR1, LGALS12, DSCAM, NECAP2, RSPO3, ID1, PRKACB, COQ8A, MASP2, SYNJ2, SDC1, IHH, CP, ATP1B1, COL4A4, NKX2-1, CHGA, COL8A1, UTS2R, CHRDL2, ACTRT2, PTGFR, EGFL7, MYO1D, ENPP3, PFN2, SHISAL1, TUBB3, ETFA, MDH1, WIPF1, IFT81, PDE10A, PDPR, LANCL3, SACS, TTC9, PPARGC1A, CAMKK2, ARMC3, FBXL2, FZD10, ACO1, CIRBP, HSPB7, PLA2G4A, FGF2, CD36, ELFN2, BCHE, TMEM26, MYH7B, COL25A1, OSTN, PLN, DIPK1B, CCR2, TECRL, HADHA, DKK3, ATP2A2, CRHR2, KCNMB2, MCF2L, MSC, KLF3, ABHD2, MT-ND2, GPSM1, MYO1E, PACRGL, NLGN4X, NPY2R, ADI1, MEGF10, PLXNA4, ADAM22, IGSF21, SULT1B1, SCN3B, CCN2, RGS7, LMOD2, COQ5, PPP2R3B, MYOT, PRDM12, TRIM71, TMEM88, SLC20A2, ZC3H12C, NT5C2, TPPP2, TAGAP, CRYM, RAPGEF2, GPR146, MYL3, LBH, GFAP, NUMB, MPL, PACRG, PTCHD1, TRIM2, DMBX1, TMEM132E, OLFM1, GPD1L, SH3KBP1

Column: pone.0183118.s003.xls-down-GeneSymbol
Genes (508): CCDC17, EPHA1, EXTL2, GDAP1, GFOD2, GAL3ST2, FLOT2, GPR160, OTUD3, KLHDC4, PPP3CA, CCM2, PKM, SLC2A3, ILKAP, FBP2, FGF14, MPPED1, ENPP6, PDZRN3, MAP7, SHF, EYA4, TATDN1, FAM168A, GPD2, SS18L1, TECPR1, ATP6V0E2, CACNG1, EAF2, RNF150, ST8SIA2, GPR39, STAM, FGF23, SS18L2, SLC41A3, SH3BP5, TMPRSS9, TOMM6, ARHGAP20, TSPAN7, CCDC124, ENTPD2, ATP2A1, VWC2, CMTM4, CAMK1, MAST3, UBE2Q2, ATP8A1, ONECUT3, RAD9A, TMED8, PKHD1, RARRES2, SPRYD7, VILL, CARD10, DCTN5, CEP44, ETS2, CAPN3, HMGXB3, PRPS1, NAV3, SMOC1, MNT, SAMD15, P3H2, SNX10, PRDM11, DIPK1A, TBX19, SULF1, CDK2AP1, IKBIP, KLHL30, POLL, SMTNL2, BEND5, MYOZ3, PHTF2, MYOCD, FBXO9, REEP1, HOXA1, ACSM4, METTL18, CELF2, TENT5C, PGR, GPC4, FERD3L, CAMKK1, SLC8A3, BEND3, GCH1, FGF13, AIDA, PRSS35, LARGE2, RNF41, AFF3, KLHDC8B, KLHL25, GASK1A, SIX2, FOXA2, GAPDH, SLC5A10, SATB1, KDM3A, LINGO1, TPM1, FASN, SYNGR1, COL9A2, PDLIM5, PON2, SPON2, CUL2, TMEM255B, NECTIN3, ARL11, SLC7A2, FRY, HIPK2, OSBP2, AP1S3, PIK3R1, BPGM, STXBP1, TTC7A, VPS37C, MSL1, CYP27A1, LAT2, NUDT1, ME1, ITGBL1, CKMT1A, GM2A, ROR1, VIM, EVA1A, ANO8, STEAP1, RGR, ITFG1, TNNI2, VSNL1, TTC39A, PRKAB1, RNF170, MYH9, CBLN4, ABCF3, SERPINA9, SCG2, APCDD1, SNRPB2, STX1B, CMAS, LITAF, SPOCK3, BHMT, ALDOA, GATM, ADGRA2, SELENOS, SLC2A12, TRAF5, POC1B, HS3ST5, GRHPR, RFK, DPEP1, PKIA, FGFR4, MALT1, CDA, TMEM62, GDPD1, KIF3C, MAP3K14, JPH1, ZNF302, GRM4, MYL11, STBD1, MTHFD2, PPP1R3D, PPM1J, SIX6, SFRP1, CKM, TYR, SIK1, KCNQ1, CBFA2T2, XPA, PHKB, ZC3H15, KLHL29, CPM, SANBR, ARHGAP18, SLC16A8, TNNT3, PAPSS1, EEF2K, E2F7, JPH2, LRRC31, WNT5B, FGF6, CHST9, ANKRD1, ANK1, FGF16, PC, P4HA3, DGCR2, SEC14L5, SLC7A5, STYK1, MVD, MOCS1, MYORG, PRKAG3, SLC6A9, SLC41A1, ITFG2, TNFRSF8, KDELR3, MED16, GKAP1, CLRN1, RASAL1, DNER, ENO3, PALLD, CELF1, GMEB2, SLC13A4, RUNX2, CNTFR, APOLD1, HPGDS, ERGIC2, GTF3C6, AGPAT5, GPM6A, SLC9A9, SMARCE1, STK32B, OSGEPL1, DNAJC1, WDTC1, HK2, PEMT, PRRX1, TOM1, HOXB9, DKK2, DCUN1D4, SARAF, THBS2, C1QTNF12, SH3BGR, PHKA1, TUSC3, BCAT1, USF2, RPIA, TMEM38A, PICK1, ARF5, KLF10, OPN1LW, CAPN1, PGM2L1, RPS27L, DYNLT2, CEL, AMPD1, N4BP3, B3GNT7, GRK7, CTRL, CNOT9, PPP1R7, GAA, CLSTN2, ASPA, WNT9A, FSCN2, POPDC2, EPN2, KATNA1, FBF1, SH3PXD2B, NTMT2, ABCA3, IL17RD, SLC35F3, MTUS2, PHOX2B, DOK1, XPR1, SAG, MOGAT1, SRGAP1, TMEM33, HAPLN2, JPH3, SREBF1, SPIRE1, ARID3B, SLC15A4, ABCA5, RYR1, NEFL, TRH, TBX18, MYBPH, SLC12A9, NETO2, FAT3, UBE2E2, CERS1, TRMT11, PFKM, HOXD11, CCDC6, PPP1R1B, TBCEL, INSIG1, ADSL, ROR2, GIMD1, RAB3IL1, PIGL, SNAP25, DNAH3, PHKA2, SNX30, L3MBTL4, MBNL2, UNC5C, LDHA, TNFRSF13B, ZIC4, HS6ST2, TMEM141, AK1, GABPB1, RGS9BP, PLPP7, CDC37L1, ITGB5, CIZ1, TWIST2, NEUROD6, ATP1A2, GET1, AGL, CYP21A2, RAMP1, MDM4, TTLL4, CYP17A1, CALM1, KPNA2, MAFA, MARCO, SLC22A16, ZNF385D, ARHGAP28, ERGIC1, CACNA1D, HEPACAM2, CLTC, CALHM1, COPS7B, ATL2, CRHR1, DCUN1D5, DDRGK1, ERLIN1, RFX7, TAPT1, CLDN20, SOBP, CRISPLD2, NDFIP2, GABRD, SLC37A2, SFN, TPRKB, HSD3B2, PHKG1, SNX17, MYOM2, AMFR, CTPS1, SLC25A25, PYGO1, HOXB2, SCN1A, SLC38A4, KCNA5, MAP3K4, RMDN3, PARD3, LRCH1, FAAH, KMT5A, AMN1, FABP6, WWP1, SUSD2, CAPZA2, KCNS1, DPH5, BPNT2, GAMT, SETD7, DDX17, GABRA2, PGAM1, ATP8B3, HSF2BP, PPP3R1, CD38, MAF, PGM1, PPL, MYL1, SLC47A1, GUCA1A, MYOZ1, PVALB, NGB, ATP6V0D2, BTF3L4, HSF4, CTIF, CUX2, CCDC47, ASB4, GREM1, TADA3, SOX6, TBKBP1, TMOD4, GLS, MYBPC2, SRD5A2, CCDC3, MCM10, ALKBH4, SLC47A2, FAM20A, CXADR, ATP2B4, MYL4, COL1A1, EDN2, LAMA3, SIAH1, CTTN, ZFAND3, LGALS13, PALD1, CCDC134, SEMA3A, FBP1, TPP2, NPHP4, TMPO, METTL21C, SLC35B2, NFATC2, TPI1, ITGB1BP2, KIF26A, CDH8, ASB13, COL3A1, FOXD3, ZMAT5, SIDT2, MTCL1, FGF7, TMEM117, ORC3, OTOR, LGALSL, PGK1, METTL6, CCDC141, SRBD1, STAG3, ST6GALNAC4, TMEM169

Column: pone.0183118.s002.xls-Sheet1-Unnamed_1
Caption: selected from the DEG list for qRT-PCR assays, the primer sequences were listed in **S1 Table**  Descriptions of all primers used in this study.(XLS)  Click here for additional data file
Genes (9): MEF2C, GAPDH, NFATC3, PPP3CA, PPARGC1A, SCD5, PPP3R1, PRKAG3, FASN
